Paper: PMC3041925
Source: Rummagene, which extracts columns of genes from supplementary tables. Genes are given as human symbols even where the study used another organism, and not in the table's order.

Column: main.nxml--Protein
Caption: of MS/MS data obtained for the proteins described in this work is shown in **Table 3**  Tryptic digest analysis of membrane proteinsSCDKCNJ12HVCN1ABCB10ZMPSTE24CH25HSLC22A18SC4MOLA
Genes (7): ABCB10, CH25H, HVCN1, KCNJ12, SCD, SLC67A1, ZMPSTE24
